Paper: PMC13490386
Source: Rummagene, which extracts columns of genes from supplementary tables. Genes are given as human symbols even where the study used another organism, and not in the table's order.

Column: 41467_2026_75542_MOESM4_ESM.xlsx-Fig_2-Unnamed_1
Genes (920): FOS, LGALS3BP, GLIPR1, DDX18, PPA1, PDGFRL, ID3, COL1A2, TBX2, UQCR10, SLC39A14, MMP14, FMOD, P4HB, PRKDC, WTAP, UBASH3B, SERPINF1, MT3, H2AZ1, SET, CREB3L1, JUND, YBX3, DPT, ACTN1, TAGLN, GPC3, RRBP1, PAPPA, NFIA, RTL8C, VKORC1, PDGFRB, TAX1BP3, PTGES, SAMHD1, ANXA6, PLA2G2A, TCF4, NR2F2, DCN, MYADM, ARF5, HCFC1R1, CIB1, BST2, SULF1, EPSTI1, DUSP1, CDH6, TTC3, COX5B, GADD45B, ATP5F1B, COX4I1, TACC1, OLFML2A, LRRN4CL, HNRNPD, CNN2, IFI27L2, GSTO1, ARHGDIB, GUCY1A1, PPP1R12A, MMP11, XRCC5, SMOC2, TPM4, PA2G4, ADAMTS12, JMJD1C, PGK1, TMEM158, CYB5D1, NDUFAF2, PDLIM5, ADAP2, CIRBP, BASP1, SPP1, CAVIN3, UNC5B, LDHB, TOMM40, FIS1, GSN, DAZAP2, MMP16, FBL, SLC22A5, ISLR, CD248, EFEMP2, CCDC80, UTRN, RIDA, MARCKS, PRNP, BGN, ISYNA1, APOD, CTHRC1, PDK4, VDAC1, CLDN7, LHFPL6, YWHAB, CERCAM, PDLIM7, CES2, PRAF2, MOCS1, ENO1, LGALS1, KDELR3, SNRPG, U2AF1, ADAMTS2, MAGED1, PHC2, KLHL21, SSTR2, IMP4, TMEM176A, PLN, SRSF9, ZEB1, MFAP5, NDUFA2, HDGF, CAV2, ZFP36, FN1, ADAMTS1, FHL5, MCRIP2, S1PR3, CCDC102B, FST, PTP4A2, HSPH1, ATP13A3, FKBP9, COL3A1, SH3D19, CHPF, RCN1, LOXL1, NFATC2, CYBRD1, CHN1, ALDOA, CCN1, SLC28A1, ANTXR1, GPX7, SYNGR2, GABARAP, HMGN3, HSPB6, COX8A, AHNAK, SDHC, ACO2, TRIM56, RAMP2, DRAM1, MAFB, EDNRA, PLS3, COLEC12, LMNA, PPP1R14B, FXYD1, TMEM176B, MXRA8, TKT, ARHGAP1, PDLIM3, IL32, ADAM12, F10, FBN1, CLEC11A, FHL1, LTBP2, CCT7, IFI6, CLMN, SLC3A1, SNRPE, RELB, COL6A2, TPI1, ADGRF5, PGAM1, EMP1, EIF5A, COL16A1, GLT8D2, ERGIC1, VPS28, ELN, CIAO2A, PTGES3, DDT, ENAH, AOC1, PLAC9, PTGIS, HSPD1, TWIST1, CPM, ARHGAP15, PSMC1, DPYSL3, TMEM98, ADAMTS4, ADIRF, CILP, ARHGEF17, CAPN6, DST, CD34, TSPAN5, NARS1, ABL1, SPARC, WFDC2, GBP1, FMNL2, SERINC2, C11orf96, SERTAD1, HLA-DRB1, RPN1, SARAF, OGN, NDUFAB1, FAM222A, ITM2C, FBLIM1, SERBP1, ATP6V0C, PODNL1, F2R, NAPA, ASPN, RERG, LGALS2, TNN, MXRA5, SNX9, FGL2, ANXA4, SLC4A7, CDH16, ARL6IP5, RANBP1, RNMT, ANPEP, ERH, NDRG2, PFDN2, SLIT3, EIF3B, RSL24D1, CD70, MFAP4, CAV1, C1QBP, PTGDS, CMBL, PSMD2, HEYL, PRDX2, CXCL1, HIGD2A, TNIP1, NOTCH3, NTM, ENG, GBP2, SNRPD1, SERPINA1, RSPO3, EDNRB, ATP1B3, PCDH19, YBX1, TNNT3, TSPAN3, PRMT1, DDX21, SNX10, ERO1A, EPAS1, CTSL, IGFBP5, GPX3, UBE2D2, PPP1R16A, PAX8, COA3, FBXO32, MAT2A, MSRB3, LXN, MAGED2, MGLL, PSMB1, NDUFB9, TSPAN1, GAPDH, HINT1, DDX3X, PMP22, IRAG1, SPARCL1, CXCL3, RBP5, TGIF1, TECR, GJC1, NUDT4, KIAA1191, PODN, XAF1, RPF2, MAP4K4, CREG1, TMEM219, CCND1, RGS16, LTAP1, SAMD4B, COL4A2, BRI3, C1R, NAMPT, MYH10, PRELID1, BHMT, PLXDC2, PDPN, CES1, NDUFB3, PNPLA8, CDK2AP2, NDUFC1, MRC2, SERPINH1, POLD4, COL5A1, SEPTIN4, RCAN2, OSMR, PDZK1, SLC43A3, POLR2H, JUN, ITGBL1, CD74, SEPTIN11, PPIA, ARRDC3, CTSK, KLHL23, ATP1B1, HPSE2, IGFBP7, AKR1C1, INPP4B, HLA-C, SRSF5, PDGFRA, PFKP, DRAP1, FKBP5, SMIM24, FBLN2, PKM, EFHD1, FOSB, WIPI1, CSPG4, BKGD, BNC1, APOE, COL11A1, GUK1, TNXB, CDH11, PHLDA1, ARHGAP29, FAM162B, SGCE, COXFA4L2, KRT18, LOXL2, GLRX, LMAN2, PCSK1N, CYSTM1, TMEM165, KDM6B, MTHFD2, CTSA, LTBP1, DKK3, SELENOW, CFD, PMEPA1, UBE2M, EFNB2, TMEM38B, ANP32B, TWIST2, NIFK, F3, HES4, MGST3, TMEM9, MAP3K7CL, S100A1, EIF3I, GATM, CRIP2, CHD1, CCN5, TINAGL1, SLC16A3, RAN, COL18A1, SRM, NOVA1, ZSWIM6, CD302, PSMA5, COL6A1, LRP1, P3H2, PIK3R1, LPAR1, TCEA3, ITIH5, UQCRQ, NR4A1, SLC36A4, RSU1, KCNE4, H1-2, SPINT1, DAZAP1, GDF10, CXCL12, CD36, ALDH1A1, ERRFI1, CTSF, ISG15, CD59, CAPG, PRSS23, GPR4, ITM2B, SFRP2, TIMP2, TGFB1I1, HTRA1, FILIP1L, PSMD7, RHOBTB3, FABP3, KLF4, TUBA1A, CRABP2, SEC11C, SOD3, TMSB4X, ARSG, OLFML2B, FLNA, LBH, C1QTNF1, VAMP8, CTSD, SVEP1, PLAT, CNDP2, CKAP4, ETV1, IGFBP6, MIF, MT2A, EPHX1, GPI, FAM162A, CYP1B1, PRKAR1A, MYC, MYLK, LAMTOR5, PCOLCE, LDHA, PLBD1, PSMB5, TYMP, EGR1, PEBP1, SERPINE2, FGF7, TARS1, SRPK1, MEDAG, ACTA2, IDH2, RYBP, NUDC, PCOLCE2, NFIX, DLK1, MGP, OAZ2, LIMA1, BNIP3, TPM2, STOM, SFRP4, S100A13, GSTK1, SPINT2, CBR1, PRRX1, SPON2, ZDHHC9, CXCL14, MT1M, LTBP4, INMT, PLXDC1, CLMP, ITGA1, YWHAG, PLIN2, FRMD3, SSPN, PLTP, GTPBP4, ITM2A, EPCAM, FBLN5, HSPB1, MVK, C1S, MMP23B, EGR3, CCT8, GUCY1B1, TMT1A, KRT8, FMO2, EZR, DIO2, CFH, HPN, CPE, KLF2, BEX3, ESAM, ANGPTL1, MYL9, HTRA3, SAT1, CPQ, RBP1, SOX4, CLEC2B, RCN3, PCBP2, SPCS2, MEF2C, CRTAP, EBF1, S100A4, ANXA5, CLU, TMBIM6, METTL26, G3BP1, RAB13, EBNA1BP2, PPIC, S100A10, RARRES2, SEPTIN6, RAB31, SLC25A5, TPPP3, MDK, CCT2, HEXIM1, NDUFB10, UGT2B7, NOL3, ABCA8, POMP, CAVIN1, ADGRG1, ATP1B2, PALLD, RAI14, CYB5R3, MAP1B, COX5A, ILK, ARL4C, PMVK, HNRNPAB, JUNB, SCARA5, TAC1, FCGRT, KANK2, CSNK2A1, BBOX1, LEPR, COL6A3, SNRPB, THBS2, COL1A1, FSTL1, PSMD11, NAA50, ENPP6, NHERF2, GMFG, CEBPB, EHD2, LARS1, SPON1, ANGPT2, NME2, FXYD6, HIGD1B, PSMB3, COL12A1, DCX, MMP3, DEFB1, ZFP36L2, CD151, TNS1, APOLD1, VCL, RGCC, HLA-B, MRPS34, CLTRN, MYO1B, PON2, JAG1, TPST1, RAB21, EPS8, THY1, ATOX1, FKBP4, KIAA0040, CSRNP1, ARPC1A, COL5A2, A2M, CD82, ECM2, GAS1, PLPP1, COPZ2, OLFML3, USP53, NDUFS7, FRZB, CCDC47, MAPRE2, ATF3, TSPAN4, GPX1, LAMA4, FKBP10, GRN, THBS1, VAMP5, WNT5A, AQP3, CDKN1C, FILIP1, PSME1, DCLK1, NEXN, CALD1, FXYD2, TUBB4B, IL6, MFGE8, SNRPA1, PSMA3, PDGFA, CCN2, DUSP23, HES1, TMEM45A, HLA-F, AEBP1, ENTPD1, NREP, NFIB, TMED9, SH3PXD2A, GAS6, GPRC5A, IGFBP2, GOLM1, ABCA9, DEK, GPX8, SEC61G, POSTN, C3, SYPL1, SH3BGRL, MYH9, MOXD1, LHFPL2, MFAP2, SPTBN1, TUBA1C, TCN2, FAM114A1, VCP, MRPL23, CHKA, GPRC5C, PDCD5, RASL12, SPATS2L, ANK2, PRELP, NME1, MPZL1, CCT6A, CD9, SOD2, GEM, TPM1, LMAN1, TIMP3, TXN, MAL, CREB5, LAMA2, COX4I2, SOCS3, MRPL14, C12orf75, IGF1, IFITM2, PDLIM2, MLF1, GATD3, LUM, COX7C, EDIL3, CRYAB, SLC37A4, LSM7, FIBIN, BCAM, C7, EFNA1, PPP1R14A, SELENOP, CSRP1, TBX3, LY6E, HPCAL1, CA12, WDR1, IMPA2, IFITM1, CMTM3, LAMB2, CYGB, HSPB8, EIF2S2, PLAU, GPNMB, CAPZB, CRIP1, PPDPF, TNC, RBM8A, ATP5MC3, FAM13C, TMEM205, SNU13, OCIAD2, COL8A1, MCAM, HOPX, LMCD1, KHK, BSG, MRTO4, BTG2, ANKRD11, CHRDL1, HSPA1B, COL10A1, HLA-A, CLEC3B, PCBD1, ANXA1, HSPA9, FSCN1, FN3K, EMILIN1, CRYZ, GJA4, SCPEP1, SDCBP, PRRC2C, GNPTG, ATP6V0E1, UGP2, TMEM204, PSMA1, NHERF1, GSTM5, SRGN, TGFBI, OMD, VCAN, DDAH2, FAP, FBLN1, PDZK1IP1, TNFAIP6, CCT5, PI16, RHOB, ID1, LSP1, CTSB, TSC22D3, TSC22D1, CMSS1, FTH1, CD44, ACTB, PTTG1IP, COL15A1, VCAM1, TMEM119, NEGR1, BTG3, CD55, TXNIP, EFEMP1, FOXS1, ANGPTL2, KCNJ8, EGFL6, CHCHD10, ECM1, TMEM37, RBCK1, PTP4A3, PRDX5, CRYL1, HSPA1A, PID1, PGF, LGI4, PSMA7, IFITM3, ACTN4, SVIL, ACSL4, PTK7, AMD1, CXCL8, GAMT, TSTD1, SNRPF, MUC1, UACA, FKBP7, PARM1, RTRAF, MYH11, GOLGA4, CEBPD, NBL1, ATP5PO, CSRP2, KCNK1, PER2, PTK2, CCT3, PSME2, CYB5A, PDLIM1, SLC7A2, ELK3, INHBA, IL1R1, ADH1B, ATP5MC2
